Paper: PMC8477535 (part 13 of 25)
Gene lists read by software from the paper's tables and supplementary files (Rummagene). Names were converted to human gene symbols, whatever the organism studied; row order is not kept.

Column: 12943_2021_1419_MOESM24_ESM.xlsx-C13_FB-3-Unnamed_0; 12943_2021_1419_MOESM24_ESM.xlsx-C13_FB-3-Gene
Caption: well as activation markers such as MX1 and S100A8 in keratinocytes (Fig. S8E-F, Table S**23**)  Additional file 24: Table S23
Genes (363): A4GALT, ABCA8, ABHD2, ACADVL, ACAP2, AGT, AGTR1, AHNAK, AHNAK2, AKAP6, AKR1C2, ANXA11, ANXA2, ANXA5, AP1S2, APLP2, APOE, APP, AQP1, ARFGAP3, ARGLU1, ARL6IP5, ATF3, ATP5F1D, B2M, BHLHE41, BST2, C1QBP, C1QTNF3, C1orf198, CAPN2, CAST, CCL2, CCN2, CCN5, CCNL2, CD109, CD248, CD47, CD74, CD9, CDKN1A, CDON, CERCAM, CES1, CFD, CHCHD10, CLEC2A, CLEC3B, CLTB, CLU, CMTM3, CNN3, CNTN1, COL13A1, COL14A1, COL15A1, COL21A1, COL23A1, COL4A1, COL4A2, COL6A3, COL6A6, CPE, CRABP1, CREG1, CRIP1, CRIP2, CRTAP, CTSF, CTSH, CTSO, CXCL14, CXCL2, CYC1, DBN1, DDX17, DDX18, DKK2, DKK3, DMKN, DNAJB1, DNAJC1, DNM1, DPP4, DPT, DPYSL2, DSP, DUSP1, DYNC1H1, EDNRA, EFEMP1, EGR1, EIF2AK4, EMP1, EMP3, ENPP5, ENTPD1, EPB41L2, EPSTI1, F10, F13A1, FAM204A, FAM3C, FAM50A, FBLN1, FHL1, FKBP9, FLNA, FN1, FOS, FOSB, FTL, GADD45B, GALNT16, GAS1, GINM1, GLDN, GLUD1, GNB2, GNG11, GPC3, GPX3, GREM2, GRINA, GSN, H4C3, HDAC9, HERC2, HLA-B, HLA-C, HLA-DRA, HLA-DRB1, HMCN2, HMGN1, HMGN3, HSPA1A, HSPA1B, HSPB3, HTRA1, ID2, ID3, IER2, IER3, IFI27, IFI44L, IFI6, IFITM1, IFITM3, IGFBP4, IGFBP7, IGSF10, IL16, IL6ST, ISG15, ITGA11, ITGB1, ITM2B, ITM2C, JAK1, JUN, JUNB, KDELR2, KLF3, KLHDC2, KREMEN1, KRT1, KRT10, KRT14, KRT15, KRT2, KRT5, KRTDAP, LAMA2, LAMB1, LAMB2, LAMC3, LAMP1, LGALS3BP, LGALS7, LGALS7B, LHFPL6, LIMCH1, LMNA, LOXL2, LRP1, LRRN4CL, LTBP4, LY6D, MAMDC2, MAP1LC3A, MBNL1, MCOLN3, MDK, MEF2A, MEST, MGLL, MMP2, MMP23B, MRC2, MT-ATP8, MT-CO1, MT-CYB, MT-ND1, MT-ND3, MT-ND4L, MT1F, MT1X, MTCH1, MX1, MXRA5, MYADM, MYC, MYO1B, MYO1D, NAV1, NBL1, NDFIP1, NENF, NKD2, NPC2, NPTX2, NR1D1, NR4A1, NTM, NTRK2, NUPR1, OAS1, OLFML1, OLFML2A, OSR1, PAM, PARVA, PBDC1, PCDHGC3, PCOLCE2, PCSK1N, PDCD4, PDGFRA, PDGFRB, PDIA3, PGRMC1, PI16, PID1, PIK3R1, PLAC9, PLAGL1, PLEC, PLK2, PLPP3, PLSCR4, PLXDC2, POGLUT3, PPFIBP1, PPL, PPM1G, PRELID1, PREX2, PRXL2C, PSD3, PSIP1, PTGIS, PTK7, PTMS, PTN, RAC1, RARRES2, RBM17, RCN2, RGCC, RNF187, ROBO2, RPL10, RPL11, RPL13, RPL13A, RPL18, RPL18A, RPL19, RPL28, RPL7A, RPL8, RPLP0, RPLP1, RPS12, RPS18, RPS19, RPS24, RPS26, RPS27A, RPS3, RPS3A, RPS4Y1, RPS8, S100A14, S100A2, S100A6, SCARA5, SCARB2, SDC2, SEMA3D, SEPTIN11, SERF2, SERPINE2, SERPINF1, SFN, SGCD, SLC2A3, SLIT2, SLIT3, SMC1A, SNRNP200, SNX3, SNX9, SOCS1, SOD3, SON, SPAG9, SPON1, SPRY1, SPTBN1, SRPX, SRRM2, SRSF5, SSC5D, SSPN, STAT1, STMN1, STMN2, SVEP1, SYNE1, TCF4, TGFBI, TGFBR2, THY1, TIMP3, TMEM165, TMEM176A, TMEM176B, TMEM204, TMEM43, TMTC2, TMX4, TNC, TNFAIP3, TNFRSF21, TNXB, TPPP3, TSC22D3, TSPAN3, TUBB6, TUSC3, TWIST2, UBE2E3, UBR4, USP22, VCAN, WIF1, XBP1, YBX1, ZBTB16, ZFP36, ZNF385D

Column: 12943_2021_1419_MOESM24_ESM.xlsx-C14_MFB-1-Unnamed_0; 12943_2021_1419_MOESM24_ESM.xlsx-C14_MFB-1-Gene
Caption: well as activation markers such as MX1 and S100A8 in keratinocytes (Fig. S8E-F, Table S**23**)  Additional file 24: Table S23
Genes (245): ACADVL, ACAP2, ACTN1, ADAMTS1, ADRA2A, AEBP1, AKR7A2, ANXA11, AOC3, AOPEP, APOLD1, APP, AQP3, ARHGAP10, ATF3, ATP1A1, ATP5F1D, AVPR1A, B2M, B3GNT2, BAG1, BAG3, BHLHE40, BTG2, C11orf96, C12orf75, C1QBP, C1S, C5orf24, CAPN2, CCDC3, CCDC85B, CCN1, CCN2, CCND1, CCNL1, CD74, CDH6, CEBPB, CEBPD, CH25H, CHCHD10, CKB, CLMN, CLTB, CLU, COL18A1, COL4A2, COXFA4, CPE, CREG1, CRTAP, CRTC3, CSRNP1, CXCL14, CYC1, DCN, DDX3X, DDX3Y, DESI2, DKK3, DMKN, DNAJC27, DSC3, DSG1, DSP, DYNLL1, EBPL, EFHD1, EGR1, EIF1AY, EIF4A3, EPAS1, ETS2, FAAP20, FABP5, FAM50A, FBXO32, FHL1, FILIP1L, FKBP4, FLNA, FOS, FTL, FXYD3, GABARAP, GADD45GIP1, GAS6, GLRX5, GNB2, GRINA, GUK1, H2AZ1, HES4, HEY2, HYI, ID1, ID4, IFI27, IGFBP4, IGFBP6, IGFBP7, IL32, IL6, IL6ST, INAFM1, ITGB1, ITIH5, ITM2B, JAG1, JAK1, JUP, KDELR2, KLF2, KLF4, KLF5, KLHDC2, KRT1, KRT10, KRT14, KRT15, KRT2, KRT5, KRTDAP, KTN1, LAMP1, LBH, LGALS7, LGALS7B, LGR5, LRRFIP1, LY6D, LY6E, MAP1LC3A, MAP3K20, MARK1, MCL1, MEF2C, MIMS2, MT-ATP6, MT-ATP8, MT-ND3, MTCH1, MYL9, MYLK, MYO1B, MZT2B, NDFIP1, NDUFAF8, NENF, NFKBIA, NFKBIZ, NIPSNAP2, NME4, NNMT, NR4A2, NTRK2, NUDT4, ODC1, PALLD, PCBP1, PCBP2, PCSK1N, PERP, PFN1, PHLDA1, PHLDA2, PIP5K1B, PITHD1, PLAC9, PNPLA2, PRELID1, PRXL2C, PSIP1, PTMS, PTOV1, PTP4A1, PYCARD, RAC1, RASL11A, RASL12, RBM17, RBPMS2, RCAN2, RCN2, REEP1, REEP3, RHOB, RNF11, RPL23, RPL27, RPL27A, RPL31, RPL34, RPL35, RPL37, RPL37A, RPL38, RPS2, RPS21, RPS27, RPS28, RPS29, RPS4Y1, RRAD, S100A10, S100A14, S100A16, S100A2, SBSPON, SEPHS2, SFN, SKP1, SLIT3, SNX18, SNX3, SOCS3, SORT1, SPARCL1, SRSF9, STUB1, SUMO2, TAGLN, TBC1D1, TGFBI, THBD, THRA, TIMP3, TMEM47, TMOD1, TSPAN3, U2AF1, UAP1, UBE2S, VPS4A, WFDC1, XBP1, YBX1, YBX3, YWHAH, ZBTB16, ZFAND5, ZNF331, ZNF503, ZYX

Column: 12943_2021_1419_MOESM24_ESM.xlsx-C15_TC-4-Unnamed_0; 12943_2021_1419_MOESM24_ESM.xlsx-C15_TC-4-Gene
Caption: well as activation markers such as MX1 and S100A8 in keratinocytes (Fig. S8E-F, Table S**23**)  Additional file 24: Table S23
Genes (8): COTL1, CYBA, IFITM2, MT-ND1, MZT2A, RAC1, RGCC, TYMS

Column: 12943_2021_1419_MOESM24_ESM.xlsx-C16_FB-4-Unnamed_0; 12943_2021_1419_MOESM24_ESM.xlsx-C16_FB-4-Gene
Caption: well as activation markers such as MX1 and S100A8 in keratinocytes (Fig. S8E-F, Table S**23**)  Additional file 24: Table S23
Genes (345): ACTA2, ADAMTS1, ADH1B, ADIRF, ADK, AEBP1, ANKRD37, ANXA8L1, APCDD1, AQP3, AREG, ARL4D, ARPC2, ASXL1, ATF3, ATP1B3, ATP5F1D, ATP5IF1, ATP5MC2, ATP6V0C, ATP6V1G1, B2M, BNIPL, BRD2, BST2, BTG1, BTG2, C19orf33, C21orf91, CA2, CADM3, CALML3, CALML5, CAPNS2, CASP14, CBR1, CCDC80, CCL2, CCL27, CCL5, CCN1, CCN5, CCND1, CCNL1, CD248, CD34, CD74, CD81, CD82, CDHR1, CDKN1A, CFD, CHRDL1, CISD1, CKS2, CLDN1, CLEC3B, COL12A1, COL17A1, COX6A1, COX8A, CSRP2, CST3, CSTA, CTHRC1, CTNND1, CTSC, CTSF, CTSK, CXADR, CXCL2, CXCL3, CYBRD1, DAPL1, DBN1, DCN, DDIT4, DEFB1, DEGS1, DMKN, DNAJA1, DNAJB1, DPP4, DSC1, DSC3, DSG1, DSP, DUSP1, DUSP2, DYNLL1, ECH1, EFNA1, EGR1, EIF6, ELANE, ELF1, EMC6, EML4, ENO1, ENY2, EPHB6, ERH, EZR, FABP5, FBLN1, FBN1, FBXW7, FGFBP1, FGFR1, FKBP9, FOS, FOSB, FSTL1, FTH1, FUS, FXYD3, G3BP2, GADD45B, GAPDH, GATA3, GEM, GFRA1, GJA1, GSN, H2AZ1, H3-3B, HEXIM1, HLA-B, HLA-C, HLA-DPA1, HLA-DQA1, HLA-DQB1, HLA-DRA, HLA-DRB1, HNRNPA2B1, HOPX, HSP90AA1, HSP90AB1, HSPA1A, HSPA1B, HSPA8, HSPB1, HSPD1, HSPE1, HTRA1, ID2, ID3, IER2, IFI27, IFI44L, IFI6, IFITM1, IFITM2, IFITM3, IGFBP5, IGFBP6, IL32, INTS6, IRF1, IRF6, ISG15, ITM2B, JAG1, JUN, JUNB, JUP, KCNK7, KDELR2, KDM6B, KLF5, KLK11, KRT1, KRT10, KRT14, KRT15, KRT2, KRT5, KRT6A, KRTDAP, LARP4, LDHA, LGALS3BP, LGALS7, LGALS7B, LTBP4, LY6D, LY6E, LYPD3, MACF1, MAFF, MCL1, MDK, METAP2, MFAP4, MFAP5, MGST2, MMP2, MPZL2, MRPS6, MT-ATP8, MT-ND1, MT-ND3, MT1X, MT2A, MTCH1, MX1, MYC, MYL12A, NAMPT, NBL1, NDFIP2, NENF, NFE2L2, NFKBIA, NFKBIZ, NINJ1, NPM1, NR4A1, NSG1, NUCLEOLIN, OAS1, PCSK1N, PDGFRB, PDGFRL, PERP, PHPT1, PI16, PKP1, PLAC9, PLK2, PLP2, PLSCR1, PMAIP1, PNRC1, PODN, POSTN, PPDPF, PPIA, PPP1R10, PPP1R15A, PRG4, PSMB3, PSMB8, PSMB9, PSMD8, PSME1, PSME2, PTGDS, PTMA, PTMS, PTPRZ1, PYCARD, QPCT, RAB10, RAB25, RAC1, RAN, RBBP4, RGS16, RNASE1, RND3, RPL13, RPL18, RPL22L1, RPL28, RPL8, RPLP0, RPS19, RPS26, RPS27, RPS4Y1, RPS7, RSL1D1, RSRP1, S100A11, S100A14, S100A16, S100A2, S100A6, SAT1, SBSN, SCARA5, SERBP1, SERPINB2, SERPINB5, SERTAD1, SFN, SGK1, SKP1, SLC25A5, SLC2A3, SLC38A2, SLC5A3, SLIT3, SLPI, SMDT1, SNX6, SOCS3, SOD2, SPARC, SPARCL1, SPINT2, SPTBN1, SRSF3, STAT1, SUB1, SYT8, TAX1BP1, TCERG1, TECR, TFAP2A, THEM5, TIMP2, TIMP3, TIPARP, TMEM134, TMEM154, TMEM176A, TNC, TNFAIP3, TNFAIP6, TNFRSF19, TNXB, TOB1, TP63, TPM1, TRIM29, TSPAN8, TUBA1C, TUBA4A, TUBB2A, TUBB4B, TXN, UBB, UBC, UQCR10, VAMP8, XAF1, ZBTB16, ZC3H12A, ZFP36, ZFP36L1, ZNF207, ZNF706, ZNG1E

Column: 12943_2021_1419_MOESM24_ESM.xlsx-C17_LEC-Unnamed_0; 12943_2021_1419_MOESM24_ESM.xlsx-C17_LEC-Gene
Caption: well as activation markers such as MX1 and S100A8 in keratinocytes (Fig. S8E-F, Table S**23**)  Additional file 24: Table S23
Genes (364): ABCG1, ACADVL, ACAP2, ACTB, ACTN1, ADIRF, AFG3L2, AGRN, AHNAK, AKAP12, AKR1C1, AKR1C2, AKR7A2, ALDH1A2, ANKLE2, ANP32B, AP1S2, AP2S1, APOD, APP, ARHGAP29, ASAP1, ATF3, ATP5F1D, B2M, BAALC, BACE2, BAG1, BCAM, BCAR1, BCL7C, BRD2, BST2, C1QBP, C1R, C1S, CAMK1, CAPN2, CAST, CCDC85B, CCL14, CCL2, CCN2, CCND3, CCNL2, CD44, CD47, CD74, CDH13, CDH5, CDKN1A, CHCHD10, CHRDL1, CISD1, CITED2, CLDN5, CLEC2B, CLTB, CLU, CMPK1, CMTM3, CNTNAP3B, COL18A1, COL1A1, COL1A2, COL3A1, COL4A1, COL4A2, COLEC12, COTL1, COX7A1, COXFA4, CREG1, CRTAP, CST3, CTNNB1, CTSZ, CXCL14, CXCL2, CYB5R3, CYC1, DCN, DKK3, DMKN, DNAJA1, DNAJB1, DOCK5, DUSP1, DYNLL1, EBPL, EFNB2, EGR1, ENDOD1, ENTREP1, EPN1, ETS2, FABP4, FABP5, FAM174B, FAM50A, FDX1, FGL2, FHL1, FKBP9, FLNA, FLT4, FOS, FOSB, GADD45B, GADD45GIP1, GAS6, GBP2, GIMAP4, GNAI2, GNAS, GNB2, GPRC5B, GRINA, GTF3A, GUCY1A1, H1-10, H2AZ1, H4C3, HEBP1, HERC2, HES4, HEXB, HIF3A, HLA-B, HLA-DQB1, HLA-DRA, HLA-DRB1, HMGN1, HOXD8, HP1BP3, HRCT1, HS3ST1, HSP90AA1, HSP90AB1, HSPA1A, HSPA1B, HSPG2, HSPH1, HYI, ICAM1, ID1, IER2, IER3, IFI27, IFI6, IFIT3, IFITM1, IFITM2, IFITM3, IFNGR2, IGFBP4, IGFBP5, IGFBP7, IL32, IL33, IL6ST, IRF1, ISG15, ITGA6, ITGB4, ITM2B, JAK1, JUN, JUNB, KCTD12, KDELR2, KIAA1671, KLC1, KLF2, KLF3, KLHDC2, KRT1, KRT10, KRT14, KRT15, KRT2, KRT5, KRTDAP, KTN1, LAMB1, LAMB2, LAMP1, LAP3, LGALS1, LGALS7, LGALS7B, LMBR1, LMO2, LRATD1, LRMDA, LRP5, LRRFIP1, LTBP4, LTC4S, LY6D, LY6E, LYN, LYSMD2, LYVE1, MAF, MAP1LC3A, MAP1LC3B, MARCKSL1, MDK, METTL26, METTL9, MIMS2, MMRN1, MRPS6, MT-ATP8, MT-ND1, MT-ND2, MT-ND3, MT-ND4, MT-ND4L, MT-ND5, MT1E, MT2A, MTCH1, MX1, MYC, MYL9, MZT2B, NCOR1, NDFIP1, NDUFAF8, NFKBIZ, NICOL1, NME4, NR4A1, NR4A2, NUDT4, OAS1, ODC1, OLFML2A, PALD1, PAM, PARD6G, PARP14, PARVB, PCBP1, PDCD2, PDE4B, PDIA3, PDK4, PER1, PHF14, PKHD1L1, PLAC9, PLCG1, PLEC, PLXND1, PNP, PNPLA2, PODXL, PPL, PPM1G, PPP1R15A, PPP3CA, PRELID1, PRELP, PREX2, PROS1, PRSS23, PSIP1, PSMB8, PSMB9, PSME2, PTMS, PTOV1, RAB11FIP5, RAC1, RAMP2, RANBP1, RBM17, RBPMS, RCN2, RCSD1, REEP1, REEP3, REL, RELN, RNASE1, RNF11, RNF130, RPL27, RPL27A, RPL31, RPL34, RPL36, RPL37, RPL37A, RPL38, RPS21, RPS27, RPS4Y1, RSRP1, S100A14, S100A2, S100A6, SASH1, SAT1, SCARA3, SCARB2, SCNN1B, SEMA6A, SERTAD1, SF1, SFN, SH3BGRL2, SHANK3, SIRPA, SLC2A3, SMAD9, SMYD2, SNX3, SNX9, SOD2, SORBS3, SOX18, SPAG9, SPPL2A, SPTBN1, SRSF5, SRSF9, SSU72, STAT1, STUB1, STXBP6, SUN1, SYNE1, TBX1, TGFBI, TGFBR2, THBD, TIMP2, TIMP3, TMEM100, TMEM160, TMOD1, TMX4, TNFAIP3, TNFRSF11A, TNXB, TRAPPC5, TSC22D3, TSPAN3, TSPAN5, TTC19, TTN, UBB, UQCRFS1, VPS4A, VSIR, YBX1, YWHAH, ZFP36, ZFP36L1, ZFP36L2

Column: 12943_2021_1419_MOESM24_ESM.xlsx-C18_KC-4-Unnamed_0; 12943_2021_1419_MOESM24_ESM.xlsx-C18_KC-4-Gene
Caption: well as activation markers such as MX1 and S100A8 in keratinocytes (Fig. S8E-F, Table S**23**)  Additional file 24: Table S23
Genes (313): ACKR1, ACTR3, AFG3L2, AK4, AKR7A2, ALDH2, ALDH3A1, ALKBH7, APRT, AQP3, AREG, ARHGEF35, ARL5A, ARL6IP1, ARMC10, ASPM, ATP1B3, ATP5F1C, ATP5F1D, ATP5F1E, ATP5MC3, ATP5PB, ATP6V1D, BAG1, BAIAP2, BBC3, BDP1, BRK1, BTF3, BTG2, BUB3, C21orf91, C6orf62, CA2, CAV1, CBR1, CCDC80, CCL14, CCL27, CCND1, CCND2, CCT3, CD74, CD82, CEBPD, CEP350, CHCHD10, CLU, COA3, COL17A1, COX4I1, CRABP2, CREG1, CRIP1, CRTAP, CSRNP1, CST3, CTNNBIP1, CTSH, CXCL12, CYC1, DAPL1, DDIT4, DDX3Y, DNAJB1, DNAJB6, DST, DUSP1, DYNLL1, EBPL, EDF1, EEA1, EEF1D, EFNA3, EGFL7, EGR1, EHF, EIF3K, EIF4A2, EIF4A3, ELAVL1, EPC1, ERGIC3, ETS2, FAAP20, FABP5, FBXW7, FGFBP1, FHL1, FOS, FOSL1, FSCN1, FXYD3, GADD45B, GADD45GIP1, GAS6, GLOD4, GNB2, GPBP1, GRN, GSN, GSTM1, GSTP1, H1-10, H4C3, HBB, HEBP1, HES4, HLA-B, HLA-DRA, HLA-DRB5, HOXC10, HSD17B10, HSP90AA1, HSPA1A, HSPA1B, HSPD1, HSPH1, ICAM1, ID2, ID3, IER2, IER3, IFI27, IFI6, IFITM2, IFNGR2, IGFBP4, IGFBP7, IL18, IMPA2, INTS6, ITM2B, JAK1, JUN, KIF20B, KLF3, KLF6, KLHDC2, KLK10, KPNA2, KRT15, KRT6A, LAMB4, LAMP1, LAMTOR4, LAP3, LAPTM4A, LGALS7, LGALS7B, LOC102724594, LSM2, LSP1, LTAP1, LY6D, LY6E, MAD2L1, MAPRE1, MARCKSL1, MCUB, METTL9, MIMS2, MPLKIP, MRPL14, MRPL18, MRPL20, MRPL27, MRPL42, MRPS6, MT-ATP6, MT-ATP8, MT-ND3, MT-ND6, MT1G, MT2A, MTCH2, MX1, MZT2A, MZT2B, N4BP2L2, NAPA, NDUFA10, NDUFAF8, NDUFB9, NDUFS7, NENF, NFKBIA, NIPBL, NIPSNAP2, NKTR, NME2, NMU, NOTCH1, NPDC1, NSG1, NUDT8, NUPR1, ODC1, PAQR4, PCMT1, PDCD2, PEBP1, PECAM1, PGK1, PHPT1, PIM1, PIM3, PITHD1, PMAIP1, PMP22, PMVK, POLR2K, POSTN, PPIA, PPIF, PPM1G, PPP1R14C, PRDX1, PRDX5, PRDX6, PRELID1, PSIP1, PSMA1, PSMA4, PSMA7, PSMB5, PTMS, PYCARD, RAB5IF, RAB7A, RAC1, RAMP2, RBM17, RBM3, RCN2, RGCC, RHOV, RNF187, RPL22L1, RPL32, RPL34, RPL35, RPL35A, RPL36, RPL37, RPL37A, RPL38, RPL39, RPL7A, RPS21, RPS27, RPS28, RPS29, RPS3, RPS4Y1, RPSA, RSL24D1, RTRAF, S100A16, SELENOP, SERPINB2, SF3A3, SH3YL1, SLBP, SLC25A1, SLC25A3, SLC25A5, SLC25A6, SLC2A3, SLC39A6, SPAG9, SPCS1, SPINT2, SRSF3, SRSF9, SSR2, ST6GALNAC2, STOML2, STUB1, STXBP6, SUMO1, SYPL1, SYT8, TACSTD2, TIMP3, TKT, TMEM134, TMEM160, TMEM45A, TOMM40, TOP2A, TRIAP1, TSPAN3, TSPO, TTC39C, TXNIP, TYMS, U2AF1, UBB, UBE2C, UBE2Q2, UBE2T, USP12, VAMP8, VCAN, VIM, VSIG10L2, WDR83OS, YBX1, YWHAH, ZFAND1, ZNG1A, ZWINT

Column: 12943_2021_1419_MOESM24_ESM.xlsx-C19_BC_PC-Unnamed_0; 12943_2021_1419_MOESM24_ESM.xlsx-C19_BC_PC-Gene
Caption: well as activation markers such as MX1 and S100A8 in keratinocytes (Fig. S8E-F, Table S**23**)  Additional file 24: Table S23
Genes (130): ACTB, AIF1, ARHGDIB, ARPC1B, ATP5F1D, ATP5F1E, B2M, CCNI, CD74, CFL1, CHCHD10, COL1A1, COL1A2, COTL1, COX7C, COXFA4, CST3, DMKN, EEF1A1, EEF1G, FAAP20, FKBP11, FOS, FTH1, FTL, GAPDH, GNB2, HLA-C, HLA-DPA1, HLA-DPB1, HLA-DQA1, HLA-DQB1, HLA-DRA, HLA-DRB1, HLA-DRB5, HSP90B1, IFI27, IFI6, IFITM1, IGLL5, JCHAIN, KRT1, KRT10, KRT2, KRTDAP, LGALS1, LGALS2, LGALS7B, LSP1, LST1, LYZ, MT-ND3, MT-ND4L, MZB1, PABPC1, PFDN5, PFN1, PRDX4, PRELID1, RAC1, RGS10, RPL11, RPL12, RPL13, RPL15, RPL17, RPL18A, RPL19, RPL21, RPL22, RPL23, RPL23A, RPL24, RPL26, RPL27, RPL27A, RPL28, RPL30, RPL31, RPL32, RPL34, RPL35, RPL35A, RPL36, RPL37, RPL37A, RPL38, RPL39, RPL6, RPLP1, RPLP2, RPS11, RPS12, RPS14, RPS15, RPS15A, RPS16, RPS17, RPS18, RPS19, RPS2, RPS20, RPS21, RPS23, RPS24, RPS25, RPS26, RPS27, RPS28, RPS29, RPS3, RPS3A, RPS6, RPS8, RPS9, S100A10, S100A4, S100A6, S100B, SH3BGRL3, SSR4, TMSB10, TMSB4X, TPT1, TUBA1B, UBA52, UCP2, VAMP8, VIM, YBX1

Column: 12943_2021_1419_MOESM24_ESM.xlsx-C20_MFB-2-Unnamed_0; 12943_2021_1419_MOESM24_ESM.xlsx-C20_MFB-2-Gene
Caption: well as activation markers such as MX1 and S100A8 in keratinocytes (Fig. S8E-F, Table S**23**)  Additional file 24: Table S23
Genes (253): A2M, ACADVL, ACAP2, ACTB, ADRA2A, AFG3L2, AGTR1, AHNAK, AKR7A2, ANGPT2, AOC3, APOLD1, AQP3, ARHGAP10, ARHGAP29, ARHGEF17, ARL5A, ASAP1, ATP1A1, ATP5F1D, ATP5ME, ATP9B, AVPR1A, B2M, B3GNT2, BAG1, BAIAP2L1, BMP2, C11orf96, C1QBP, C1orf198, CAPN2, CAST, CCDC85B, CCL19, CCL26, CCN1, CCN2, CDH6, CEBPD, CHCHD10, CLMN, CLSTN2, CLTB, COL4A1, COL4A2, COX7A1, CPE, CREG1, CRELD2, CRTAP, CSF1, CSRNP1, CST3, CTSF, CTSO, CYC1, CYTH3, DMKN, DPY19L2, DSC3, DSG1, DSP, DYNLL2, EBPL, EDNRA, EGFLAM, EGR1, EIF4A3, ELAVL1, ENDOD1, ENPEP, ETS2, FAM162B, FAM50A, FILIP1L, FKBP4, FKBP9, FMO3, FOS, FOSL2, FTL, GADD45GIP1, GAS6, GNB2, GRINA, GTF2E2, GUCY1A1, HES1, HES4, HEY2, HSPA1A, HSPA1B, HYI, ICMT, ID4, IFI27, IFI6, IGFBP4, IGFBP5, IGFBP7, IL13RA1, IL6ST, INAFM1, INPP4B, IRAG1, ITGA1, ITGA7, ITGB1, ITIH5, ITM2B, JAK1, KDELR2, KLC1, KLF2, KLHDC2, KLHL23, KRT1, KRT10, KRT14, KRT2, KRT5, KRTDAP, KTN1, LAMA3, LAMP1, LDB3, LGALS7, LGALS7B, LHFPL6, LY6D, MAP3K20, MAT2A, MEF2C, METTL9, MPRIP, MT-ATP8, MT-ND1, MT-ND3, MT-ND5, MTCH1, MYH9, MYL12A, MYL9, MYO1B, MZT2B, NAPRT, NBL1, NCOR1, NDUFAF8, NENF, NEURL1B, NFKBIA, NGFR, NIPSNAP2, NME4, NOTCH3, NPC2, NPDC1, NR2F1, NTRK2, NUDT4, OSMR, PCBP2, PCSK1N, PDCD2, PDGFRB, PERP, PHLDA1, PITHD1, PLAC9, PLPP3, PLXND1, PMEPA1, POSTN, PPIA, PPM1G, PRELID1, PRKAR2B, PROS1, PRXL2C, PSIP1, PTMS, PTN, PTOV1, PTPRG, RAC1, RCAN2, RCN1, RCN2, RCSD1, REST, RNF11, RNF145, RPL27, RPL27A, RPL34, RPL35A, RPL36, RPL37, RPL37A, RPL38, RPL39, RPL8, RPLP2, RPS2, RPS21, RPS27, RPS28, RPS29, RPS4Y1, S100A14, S100A16, S100A2, SCARB2, SEMA5A, SFN, SH3BGRL3, SLC25A33, SLC7A2, SLIRP, SLIT3, SMCHD1, SMOC2, SOCS3, SON, SORBS3, SOX4, SPTBN1, SRRM2, SRSF2, SRSF9, SUMO2, TGFBR2, THRA, TIMP3, TJP1, TMEM47, TNS1, TSPAN3, TSPAN5, UBC, UBE2J2, USP22, VEGFA, VIPR1, YBX1, YBX3, ZBTB16, ZNF503, ZNF580, ZNF703, ZYX

Column: 12943_2021_1419_MOESM24_ESM.xlsx-C21_MEL-Unnamed_0; 12943_2021_1419_MOESM24_ESM.xlsx-C21_MEL-Gene
Caption: well as activation markers such as MX1 and S100A8 in keratinocytes (Fig. S8E-F, Table S**23**)  Additional file 24: Table S23
Genes (447): ABCC9, ABHD12, ABRACL, ACAP2, ACP5, ACTG1, ADIRF, ADRB2, AFG3L2, AGPAT2, AGT, AHNAK, AIF1L, AKR7A2, ALDOA, ANKLE2, ANOS1, ANP32B, ANXA1, ANXA11, AOPEP, AP1S2, APOD, APP, AQP3, ARF5, ARID5B, ARL5A, ARMC10, ASS1, ATP5F1D, ATP5MC3, ATP6V0C, ATP6V1B2, ATP6V1F, B2M, B3GNT2, BACE2, BAG1, BBC3, BBLN, BCAR3, BEX3, BRI3, BTF3, C19orf33, C1orf198, CADM2, CADM3, CADPS2, CALM1, CALML3, CALML5, CAPG, CAPN2, CAST, CAV1, CBR1, CCDC85B, CCL18, CCND1, CCT2, CCT3, CDC42EP3, CDKN1A, CEBPD, CERS4, CFAP410, CHCHD10, CHMP5, CLIC4, CLTB, CLU, CMTM7, COL17A1, COL4A1, COL5A3, COX7A1, COXFA4, CRABP1, CREG1, CRELD2, CRTAP, CSRP2, CST3, CSTA, CTSB, CTSF, CTXND1, CXADR, CXCL14, CYB5R3, CYC1, CYP2U1, CYTH3, DAP, DAPK1, DAPL1, DDHD2, DEGS1, DEK, DKK3, DMKN, DNAJB1, DNAJC1, DSC3, DSG1, DSP, DUSP1, DYNLL1, EDNRB, EEF1A1, EEF1B2, EEF2, EGR1, EIF2AK1, EIF3E, EIF3K, EIF3L, EIF4A3, ELAVL1, EMD, EMP1, ENDOD1, ENTPD2, EPN1, EPS15, ERBB3, ERC1, ESRP1, FAAP20, FADS1, FADS2, FAM50A, FBLN7, FBXO2, FBXW11, FDFT1, FDX1, FGFBP1, FGFBP2, FKBP4, FKBP9, FN1, FRY, FSCN1, FTH1, FXYD3, GADD45GIP1, GAPDHS, GAS6, GCSH, GET4, GHITM, GNB2, GNG11, GNPTAB, GNPTG, GPM6B, GPR137B, GPR143, GRINA, GSTO1, GTF2F2, GTF2IRD2B, GTF3A, GUK1, HES4, HEY1, HIBCH, HIGD1A, HMG20B, HMGA1, HNRNPF, HOPX, HP1BP3, HSF1, HSPA1A, HSPA1B, HSPD1, HTATSF1, HYI, IFI27, IFNGR2, IGFBP4, IGFBP7, IL18, INSIG1, IPMK, ITGB1, ITM2B, JAK1, JUP, KCNAB2, KDELR2, KIF21A, KIT, KLC1, KLF2, KLF3, KLF4, KLHDC2, KRAS, KRT1, KRT10, KRT14, KRT15, KRT17, KRT2, KRT5, KRT6A, KRTDAP, KTN1, LAMP1, LDAF1, LDHA, LGALS1, LGALS7, LGALS7B, LPGAT1, LRRFIP1, LSAMP, LSP1, LY6D, MACIR, MAP1LC3A, MAP1LC3B, MAP4K5, MARCKSL1, MBOAT2, METTL9, MIMS2, MITF, MLEC, MLPH, MRPL23, MRPL34, MRPS6, MSC, MT-ATP8, MT-ND1, MT-ND2, MT-ND3, MT-ND4, MT-ND5, MT-ND6, MTCH1, MYL12A, MYL12B, MYO10, MYO1B, MZT2B, NACA, NAPRT, NDFIP1, NDFIP2, NDRG2, NDUFAF8, NEDD8, NENF, NFKBIA, NHERF1, NICOL1, NME4, NPDC1, NPM1, NR4A1, NR4A2, NRXN3, NSD3, NT5C, OLFM1, PAM, PARK7, PCBP2, PCSK1N, PCSK2, PDCD2, PDIA3, PEG10, PELI1, PERP, PFN1, PGK1, PHACTR1, PHLDA1, PITHD1, PKIB, PKP1, PLBD2, PLP1, PLP2, PLS3, PMEL, PNPLA2, PON2, POSTN, PPA1, PPDPF, PPFIBP1, PPIA, PPM1G, PPP3CC, PRDX3, PRELID1, PRELP, PRSS23, PRXL2A, PRXL2C, PSIP1, PSMB5, PSMD9, PSRC1, PTMS, PTOV1, PTPRZ1, PYCARD, RAB11FIP2, RAB2A, RAB40B, RAB5IF, RAC1, RACK1, RAMP1, RAN, RBM17, RBM3, RCAN3, RCN2, REEP3, RETSAT, RGCC, RGS10, RHOB, RHOBTB3, RIC1, RNF11, RNF130, RNF144A, RNF187, RNF24, RPL10, RPL13, RPL15, RPL18A, RPL27A, RPL3, RPL38, RPL6, RPL7A, RPL8, RPLP0, RPS19, RPS26, RPS27, RPS3, RPS4Y1, RPS7, RPS8, S100A11, S100A14, S100A16, S100A2, SAT1, SCARA3, SCRG1, SECISBP2L, SELENOM, SEPTIN4, SERPINB2, SERPINB5, SERPINE2, SFN, SGK1, SH3BP4, SH3GLB1, SH3KBP1, SHARPIN, SLBP, SLC25A1, SLC25A3, SLC25A5, SLC25A6, SLC2A8, SLC44A1, SLCO4A1, SMCHD1, SNX3, SORBS3, SOX15, SOX4, SPAG9, SPINT2, SPTBN1, SRGN, SRSF9, STMN1, STUB1, STXBP6, SUSD4, SYNGR1, SYT8, TFAP2A, TFAP2C, TFF3, TGFBI, TGFBR2, THRA, TIMM13, TIMM17A, TIMP3, TJP1, TM7SF3, TMEM123, TMEM160, TMEM248, TMEM258, TMEM45A, TMEM47, TMOD1, TMSB10, TNFAIP3, TP63, TPT1, TRIM29, TRIM63, TSC22D1, TSPAN3, TTYH1, TUBA1C, TXN2, TYRP1, UBC, UBE2J2, UBE2N, USP13, VAMP8, VAT1, VDAC2, VPS4A, YBX1, YBX3, YWHAH, YWHAQ, ZC3H12A, ZEB2, ZNF580

Column: 12943_2021_1419_MOESM24_ESM.xlsx-C22_FB-5-Unnamed_0; 12943_2021_1419_MOESM24_ESM.xlsx-C22_FB-5-Gene
Caption: well as activation markers such as MX1 and S100A8 in keratinocytes (Fig. S8E-F, Table S**23**)  Additional file 24: Table S23
Genes (480): A1BG, ACADVL, ACAP2, ACTN1, ADAM12, ADAMTS2, ADAMTS6, ADAMTS9, AEBP1, AHNAK, AKR7A2, ANGPTL2, ANKLE2, ANO6, ANTKMT, AOPEP, AP1S2, APCDD1, APOD, APP, AQP1, AQP3, ARGLU1, ARHGAP10, ARHGAP28, ARL5A, ARNT, ASAP1, ASPN, ATP5F1D, ATP5F1E, ATP5ME, B2M, B3GNT2, BACE2, BHLHE41, BMP1, C12orf75, C15orf61, C1QBP, C1QTNF6, C1QTNF7, C5orf24, CADM1, CAMK1D, CAMSAP2, CAPN2, CAST, CCDC85B, CCK, CCL2, CCN1, CCN2, CCN4, CD248, CD55, CDC16, CDIPT, CDKN1A, CEBPB, CEBPD, CELF2, CEMIP2, CERCAM, CFH, CHCHD10, CHD3, CHL1, CHPF, CKAP4, CLSTN1, CLTB, CMPK1, CMTM3, CMTM7, CNOT12, COCH, COL10A1, COL11A1, COL12A1, COL16A1, COL1A1, COL1A2, COL24A1, COL27A1, COL3A1, COL5A1, COL5A2, COL5A3, COL6A1, COL6A2, COL6A3, COL7A1, COL8A2, COLGALT1, CPXM1, CRABP1, CREB3L1, CREG1, CRELD2, CRTAP, CST3, CTHRC1, CTNNB1, CTSF, CTSO, CYBA, CYC1, DAAM2, DAP, DEK, DESI2, DKK2, DKK3, DLC1, DMKN, DNAJA1, DNAJB1, DNAJC1, DNM1, DPP7, DPT, DPYSL3, DSP, DST, DYNLL1, EBPL, EDIL3, EDNRA, EMB, EMC10, EMID1, ENHO, EPN1, EWSR1, F13A1, F2RL2, FAAP20, FADS1, FAM50A, FARP1, FERMT2, FGFR1, FHL1, FIBIN, FILIP1L, FKBP10, FKBP9, FLNA, FMOD, FN1, FOS, FOSB, FOXP2, FZD1, GADD45B, GADD45GIP1, GAS6, GAS7, GINM1, GJA1, GLDN, GLUD1, GNB2, GNPTG, GPC1, GRINA, GSN, GTF2I, GTF3A, H2AZ2, HAPLN1, HDLBP, HEBP1, HERC2, HMG20B, HMGN1, HP1BP3, HSPA1A, HSPA1B, HTATSF1, HTRA1, IER2, IER3, IFI27, IFI6, IFITM1, IFITM2, IFITM3, IFNGR2, IGFBP4, IGFBP5, IGFBP7, INF2, IRF1, ITGA1, ITGA11, ITGAV, ITGB1, ITGB5, ITM2A, ITM2B, JAK1, JMJD1C, JUNB, KAT8, KDELR2, KIF26B, KLC1, KLF3, KLHDC2, KREMEN1, KRT1, KRT14, KRT15, KRT2, KRT5, KRTDAP, KTN1, LAMP1, LAMP5, LGALS3, LGALS7, LGALS7B, LIMCH1, LIX1L, LOXL1, LOXL2, LRIG1, LRP11, LRRC15, LRRC17, LRRFIP1, LSM14A, LSP1, LTBP3, LTBP4, LY6D, LY6E, MAFB, MAMDC2, MAP1LC3A, MAP4K5, MARCKS, MARCKSL1, MCUB, MCUR1, MEGF6, MEIS2, METTL9, MFAP2, MFGE8, MGP, MIB1, MICAL2, MIMS2, MKX, MLEC, MMP11, MMP14, MMP16, MMP2, MMP23B, MPZL1, MRC2, MT-ATP8, MT-CO1, MT-ND3, MT-ND5, MTCH1, MX1, MXRA5, MXRA8, MYH9, MYLK, MYO1B, MZT2B, NBEA, NBL1, NBPF26, NCOR1, NDFIP1, NDNF, NDUFAF8, NECAB3, NENF, NEO1, NFIB, NFKBIA, NICOL1, NME4, NPDC1, NR4A1, NR4A2, NREP, NRP2, NSD3, NT5C, NTM, NUMA1, P4HB, PALLD, PAM, PARVA, PCBP2, PCSK1N, PDIA3, PDLIM7, PERP, PFN1, PGRMC1, PIM1, PITHD1, PLAGL1, PLBD2, PLEC, PLOD1, PLOD3, PLPP1, PLPP5, PLXDC1, PMEPA1, POSTN, PPP1R15A, PRDX1, PRELID1, PRICKLE1, PRKDC, PRRC2B, PRSS23, PSD3, PSIP1, PTGER3, PTK7, PTMS, PTOV1, PTPRA, PTPRK, PXDN, PXDNL, QSOX1, RAB32, RAB4A, RAB5IF, RAC1, RANBP1, RARRES2, RBFOX2, RBM17, RCN1, RCN2, REEP3, RGCC, RGS16, RHOB, RIC1, RNF11, RNF115, RNF130, RNF144A, RNF187, RNF24, ROBO2, RPL10, RPL11, RPL19, RPL37, RPL37A, RPL38, RPL7A, RPL8, RPLP0, RPN2, RPS19, RPS2, RPS21, RPS27, RPS29, RPS4Y1, RPS8, RRAGA, RRBP1, RSPO4, RSRP1, S100A14, S100A2, SDC1, SDC2, SEC24D, SEMA5A, SEPTIN9, SESN3, SETD5, SFN, SFRP1, SH3BP5, SH3PXD2A, SH3PXD2B, SLBP, SLC2A3, SLC44A1, SLC5A3, SLIT3, SLITRK6, SMAD1, SMARCC1, SMCHD1, SNX18, SNX3, SNX9, SORBS3, SPAG9, SPATS2L, SPG21, SPON1, SPPL2A, SRPX, SRRM2, SRSF4, SRSF5, SRSF9, SSC5D, SSPN, STMN2, STUB1, SULF2, SURF1, SURF4, SYNE1, SYTL2, TCEA2, TCF4, TENM3, TGFBI, THBS2, THBS4, THY1, TIMP1, TIMP2, TIMP3, TM7SF3, TMEM160, TMEM165, TMEM248, TMEM263, TMEM47, TMX4, TNC, TNN, TP53I13, TPM4, TRAPPC5, TRIM8, TRPS1, TSPAN13, TSPAN3, TTC3, TUBB4B, TWIST2, UBC, UBE2E3, UBQLN2, USP22, USP48, VPS4A, WIPF1, WNT10A, XBP1, YBX1, YWHAH, ZBTB20, ZDHHC20, ZEB2, ZFAND5, ZFP36, ZNF469, ZNF503, ZNF521, ZNF580, ZYX

Column: 12943_2021_1419_MOESM24_ESM.xlsx-C23_KC-5-Unnamed_0; 12943_2021_1419_MOESM24_ESM.xlsx-C23_KC-5-Gene
Caption: well as activation markers such as MX1 and S100A8 in keratinocytes (Fig. S8E-F, Table S**23**)  Additional file 24: Table S23
Genes (577): ACSL3, ACTG1, ACTN4, ACTR3B, ADIRF, ADRB2, AGTRAP, AHNAK, AIF1L, AKAP19, AKAP9, AKR1C1, AKR7A2, ALDH3A2, ALDOA, ANK3, ANKRD17, ANKRD37, ANP32B, ANXA1, ANXA2, ANXA3, APLP2, APP, AQP3, AQP5, AREG, ARF4, ARGLU1, ARHGDIB, ARID4B, ARL4D, ARL5A, ARL8B, ASPH, ATF3, ATP1B1, ATP1B3, ATP2A2, ATP5F1D, ATP5F1E, ATP5ME, ATP5MG, ATP5MK, ATP6AP2, ATP6V0B, ATP6V0C, ATP6V0E1, AVPI1, AZGP1, B2M, BAG1, BCAP29, BCAP31, BCLAF1, BIRC3, BLVRB, BRD2, BSG, BTG1, BTG2, BTG3, C19orf33, C5orf46, CA6, CALM2, CALR, CAMK2N1, CANX, CCDC47, CCDC85B, CCNL1, CCPG1, CD151, CD46, CD55, CD59, CD63, CD74, CD82, CD9, CDA, CDKN1A, CEACAM6, CHCHD10, CHD2, CHD9, CHID1, CHORDC1, CITED2, CKS2, CLDN1, CLDN4, CLDN7, CLDND1, CLIC1, CLIP1, CLK1, CLSTN1, CLU, CMPK1, COX5A, COX5B, COX7A1, COX7B, COX7C, COXFA4, CRABP2, CRYAB, CSRNP1, CSRP1, CTSA, CTSB, CTSC, CTSD, CXADR, CXCL2, CXCL3, CYB5R3, CYC1, DAD1, DAPL1, DBI, DCD, DDIT4, DDOST, DDR1, DDRGK1, DDX17, DDX5, DEGS1, DEK, DHCR24, DMKN, DNAJA1, DNAJB1, DNAJC3, DSC2, DSC3, DSG1, DSG2, DSG3, DSP, DST, DUSP1, DUSP4, DYNC1H1, DYNLL1, ECHDC1, EEF1A1, EFNA1, EGR1, EIF1AY, EIF4G1, ELAPOR1, ELF3, ELOB, EMC10, EMC7, EMP1, EMP2, EPHA2, EPHB6, EPHX1, ERBB3, ERGIC2, ETFB, ETHE1, EZR, F11R, FAAP20, FABP5, FAT1, FHL2, FKBP4, FKBP8, FLNB, FN3K, FOS, FOSB, FOSL2, FTH1, FTL, FUS, GABRP, GADD45B, GADD45GIP1, GAPDH, GCSH, GINM1, GLG1, GMPR, GNAI3, GNB2, GOLGA4, GOLGB1, GPBP1, GPNMB, GPRC5A, GRN, GSTK1, GSTM3, GSTP1, GTF2B, GTF3A, GUK1, H2AZ1, HACD3, HACL2, HERPUD1, HES1, HIF1A, HINT1, HLA-A, HLA-B, HLA-C, HLA-DRB1, HLA-E, HM13, HMGN1, HSP90AA1, HSP90AB1, HSP90B1, HSPA1A, HSPA1B, HSPA5, HSPA8, HSPB1, HSPB8, HSPH1, ID3, ID4, IER2, IER3, IFI27, IFI6, IFITM1, IFITM3, IFNGR1, IL32, INSIG1, INTS6, IQGAP1, IRF1, IRF2BP2, ISG20, JUN, JUNB, KLF10, KLF4, KLF5, KLF6, KLHL24, KMT2A, KMT2C, KMT2E, KRT1, KRT14, KRT15, KRT16, KRT17, KRT2, KRT5, KRT6A, KRT6B, KRTCAP2, KRTCAP3, KRTDAP, LAMP2, LAPTM4A, LDHA, LGALS3, LGALS7B, LMAN1, LMAN2, LMNA, LRPAP1, LRRC26, LUC7L3, LY6D, LY6E, LYPD3, M6PR, MACF1, MAFB, MARCKSL1, MCRIP2, MCUR1, MED10, METTL9, MGST1, MIA3, MIDN, MIF, MIMS2, MMP24OS, MMP7, MPZL2, MRAS, MT-ATP8, MT-ND3, MT1X, MT2A, MTCH1, MTDH, MUCL1, MYADM, MYC, MZT2A, MZT2B, N4BP2L2, NACA, NCALD, NDFIP2, NDRG2, NDUFA1, NDUFAF8, NDUFB7, NDUFC1, NDUFC2, NDUFS5, NENF, NEU1, NFIB, NFKBIZ, NIPSNAP2, NKTR, NME4, NPC2, NR4A1, NR4A2, NUDT8, NUMA1, NUPR1, OBP2B, OS9, P4HA2, P4HB, PCBP2, PCM1, PDCD4, PDE9A, PDIA3, PDIA6, PDK3, PDLIM1, PDLIM3, PDZK1IP1, PERP, PFDN5, PGRMC1, PHB1, PHLDA1, PHLDA2, PIAS1, PIK3R3, PIM3, PIP, PKN2, PLA2G2A, PLA2R1, PLP2, PLPP2, PMAIP1, PNISR, POGZ, PPDPF, PPIB, PPIG, PPP1R10, PPP1R15A, PPP1R1B, PRDX4, PRELID1, PRKAR1A, PRPF38B, PRRC2C, PSAP, PTMS, PTPRF, PTPRK, PTTG1IP, PYCARD, PYURF, QPCT, RABAC1, RAC1, RASD1, RBBP6, RBM25, RBM39, RCAN2, REEP5, REL, RER1, RHOB, RHPN2, RIC3, RNASE4, RND3, RNF11, RNF13, ROMO1, ROPN1B, RPL13, RPL13A, RPL14, RPL15, RPL19, RPL21, RPL22, RPL23, RPL23A, RPL24, RPL26, RPL27, RPL27A, RPL3, RPL30, RPL31, RPL32, RPL34, RPL35, RPL35A, RPL36, RPL37, RPL37A, RPL38, RPL39, RPL41, RPL7, RPLP2, RPN1, RPN2, RPS11, RPS14, RPS15, RPS15A, RPS18, RPS2, RPS20, RPS23, RPS24, RPS25, RPS27, RPS27A, RPS28, RPS29, RPS4X, RPS4Y1, RPS6, RPS8, RSF1, RSRP1, RTN3, RTN4, S100A1, S100A14, S100A16, S100A2, S100P, SARAF, SAT1, SCAMP2, SCGB1D2, SCGB2A1, SCGB2A2, SCGB2B2, SCPEP1, SDC1, SDC4, SDF4, SEC11C, SEMA3C, SERF2, SERHL2, SERINC1, SERP1, SERPINB5, SERPINH1, SERTAD1, SERTAD3, SFN, SFPQ, SKIL, SLC12A2, SLC1A5, SLC25A1, SLC25A36, SLC34A2, SLC38A2, SLC39A6, SLC39A8, SLC3A2, SLIRP, SLPI, SNORC, SON, SOX4, SOX9, SPCS1, SPCS2, SPCS3, SPG7, SPINT1, SPINT2, SPTSSA, SRPRA, SRSF10, SRSF11, SRSF9, SSR1, SSR4, STAC2, STOM, STUB1, SURF1, SYNE2, SYNGR2, SYPL1, TACSTD2, TAGLN2, TAPBP, TECR, TESC, TGIF1, THRA, TM2D1, TM4SF1, TM9SF2, TMBIM1, TMBIM4, TMBIM6, TMCO1, TMED10, TMED2, TMED5, TMED9, TMEM50A, TMEM59, TMF1, TMSB10, TNFAIP3, TNFSF10, TNRC6B, TOB1, TOMM7, TPT1, TRA2A, TRAM1, TRIM29, TSC22D1, TSPAN8, TUBA1C, TUBB2A, TUBB4B, TXNDC12, UBC, UBXN4, UFM1, UQCR11, UQCRB, UQCRC1, UQCRFS1, UQCRQ, USO1, USP15, VAV3, VSNL1, WFDC3, WSB1, YBX1, ZC3H12A, ZFP36, ZFP36L1, ZFP36L2, ZNF580

Column: 12943_2021_1419_MOESM24_ESM.xlsx-C24_KC-6-Unnamed_0; 12943_2021_1419_MOESM24_ESM.xlsx-C24_KC-6-Gene
Caption: well as activation markers such as MX1 and S100A8 in keratinocytes (Fig. S8E-F, Table S**23**)  Additional file 24: Table S23
Genes (13): EVA1C, GSTM1, IGFBP7, MT-ND3, PIM3, RPL34, RPL37, RPL37A, RPL38, RPS27, RPS29, RPS4Y1, TMOD1
